Paper: PMC11862895
Source: Rummagene, which extracts columns of genes from supplementary tables. Genes are given as human symbols even where the study used another organism, and not in the table's order.

Column: zookeys-1228-115_article-137496__-s002.docx-0-Gene
Genes (13): MT-ATP6, MT-ATP8, MT-CO1, MT-CO2, MT-CO3, MT-CYB, MT-ND1, MT-ND2, MT-ND3, MT-ND4, MT-ND4L, MT-ND5, MT-ND6
